Paper: PMC12640901
Gene lists read by software from the paper's tables and supplementary files (Rummagene). Names were converted to human gene symbols, whatever the organism studied; row order is not kept.

Column: Table1.docx-1-Gene_Name
Genes (40): HDAC3 DDX50 ZC3H14 MRPS5 G6PD AMMECR1L POLR2A MTMR14 TBP ZNF346 DNAJC14 HPRT1 EIF2B4 TRIM39 CNOT10 SAP130 NUBP1 NOL7 TUBB ABCF1 TLK2 GUSB AGK SDHA ALAS1 COG7 TMUB2 FCF1 CNOT4 EDC3 DHX16 ZKSCAN5 CC2D1B PRPF38A GPATCH3 ERCC3 PPIA ZNF143 SF3A3 USP39

Column: Table1.docx-4-Unnamed_0
Genes (35): IFI16 HLA-DRB3 TNFRSF1B CD24 CASP8 THBS1 MX1 CCL19 ISG15 HLA-A HLA-E C8G OAS3 IFI35 CXCL9 IFI27 HLA-B ITGAL LAMP2 CXCL10 HLA-C RPS6 STAT5B BST2 ICAM3 IFNAR2 IL32 CYLD PSMB9 STAT2 TGFB1 CD44 TAPBP MAP2K1 IFIT1

Column: Table1.docx-5-
Genes (11): HLA-A OAS3 STAT1 STAT2 CXCL10 HLA-B ISG15 IFI27 MX1 IFIT1 IFI35

Column: Table1.docx-6-
Genes (47): C4BPA CD8A JAK2 CSF2RB CD96 MAP2K1 CCL3 IKBKE TNFAIP3 JAK3 CD24 IRF4 ENTPD1 C8A IL13RA1 ITGA4 IL7R HLA-DMA CXCR4 FYN IL2RB C1S LILRB2 FN1 C3 CD79B LRP1 C8B ITGA1 LTB IL10RA LAIR2 BCL2 BATF ZAP70 SBNO2 CXCL9 NLRC5 IKBKB RUNX3 TXNIP CASP8 IL12RB1 SERPING1 IRF7 ISG20 CD74

Column: Table1.docx-7-Unnamed_0
Genes (162): IL10RA JAK2 TAP1 CXCL11 C8B CCRL2 CREBBP ICAM3 SMAD2 CD8A KIT PTPRC IL13RA2 ITGB3 IFNAR1 CDKN1A IFI27 HLA-DRB3 SBNO2 BCL2 CD99 CCL21 REPS1 ALCAM ISG20 LILRB2 C8G MAP4K2 CYLD ITCH MX1 STAT2 GZMK C8A C5 TGFB1 CFD HLA-G SAA1 JAK3 ATG5 C6 CXCL9 IRF3 IKBKE LTB RORC CD79B NFKB2 ATG7 STAT6 HLA-E FYN CD24 IL32 TNFRSF1B ENTPD1 IFI35 C3 TARP NFATC2 PRKCD AKT3 NLRC5 ATF1 CCL19 MAPKAPK2 CTSH IFI16 CEBPB CD3D CXCL10 TRAF3 CD27 TANK CD164 IFNAR2 YTHDF2 HLA-B HLA-DOB PDGFC PSMB9 ITGA4 CD9 CXCR4 CCL14 CD5 SERPING1 TNFSF13 IL12RB1 CD74 IKBKB CCL3L1 TAPBP OAS3 IFIH1 BATF C1S THBS1 CD3E HLA-A A2M IL18 CCL3 TFEB BST2 CD84 MAPK1 TNFAIP3 IRF7 ATF2 CEACAM1 CD79A TXNIP CCL17 IKBKG TIGIT TNFSF4 FN1 ISG15 LAIR2 C4BPA HLA-DMA IRF1 CCL5 CD46 RIGI HLA-C ITGA1 CSF2RB IL17RB CLEC4A IFIT1 CD44 IRAK4 STAT1 LRP1 CTSL NLRP3 SIGLEC1 ST6GAL1 CD81 CD96 ITGAL LAMP2 TAP2 MAP2K1 ZAP70 IRF4 PIK3CG HMGB1 NFATC3 CASP8 RUNX3 IL13RA1 TLR2 STAT5B TICAM1 IL18R1 IGF1R AMBP C1R

Column: Table1.docx-8-
Genes (71): HLA-A CD24 ISG20 C1S MAP2K1 CD74 TNFRSF1B ALCAM C8B IKBKE CD8A IL13RA1 C4BPA HMGB1 ISG15 IKBKB STAT2 CD46 IL12RB1 HLA-C ITGA4 CXCL11 CXCL9 ZAP70 HLA-E CCRL2 BCL2 TNFAIP3 IRAK4 IFNAR1 TAP2 JAK2 STAT1 IFIH1 SIGLEC1 IFI35 OAS3 AMBP CD5 CD79B CXCL10 IFI27 RIGI IFIT1 TAP1 C3 SELL IL10RA CD81 TXNIP HLA-DMA BATF CD3E CCL3 MX1 NLRC5 CASP8 BST2 LRP1 CD96 TANK CXCR4 IRF7 IRF3 ITGA1 LTB HLA-B PDGFC FYN CD84 C8A

Column: Table1.docx-9-
Genes (7): HLA-A ISG15 HLA-B STAT2 IFI27 ISG20 MX1

Column: Table1.docx-10-
Genes (27): CTSH IRAK4 ATG5 CD40 SERPING1 KIT FN1 ITGA1 NFATC3 C1S CFB TGFB1 IL13RA1 CD46 MRC1 BMI1 CD81 SMAD2 C3 CD24 AMBP YTHDF2 ITCH C8B PDGFC RORC CD164

Column: Table1.docx-11-
Genes (88): HLA-DRA IL12RB1 CTSH ATF2 IL13RA2 BCL2 AKT3 C8B FN1 CD53 TP53 FCGR2B CLEC4A CASP3 ATG10 TIRAP ATG16L1 CD164 ITGA1 SERPING1 TGFB1 ITCH C5 CKLF RIPK2 TLR1 APP MRC1 TNFSF13 CCL3 IL6ST CD63 C1R TAPBP C1S SMAD2 YTHDF2 HMGB1 REPS1 CD99 C3 ATF1 TFRC IFITM2 C4BPA C4B BATF ATG5 CCR2 STAT5B LY96 IRAK4 PDGFC KIT FCGR3A CX3CL1 CD81 IFITM1 IKBKB CD24 HLA-DRB3 TIGIT CD44 NFATC3 STAT6 CD58 ST6GAL1 LY86 MAP2K2 EP300 CD40 ATG7 PLA2G6 CCL14 C8G CTSL MAPK1 IGF1R CREB1 IL13RA1 TICAM2 AMBP CD46 BMI1 CYFIP2 RORC PSEN1 TNFRSF1B

Column: Table1.docx-12-
Genes (22): MAP2K1 GTF3C1 TGFB1 TNFSF4 STAT5B CXCL2 CSF2RB ATF1 IRF4 NLRP3 CD44 THBS1 ITGAL A2M C8G LILRB2 CCL14 CD8A ICAM3 IFI16 HLA-DRB3 IL18
